Gene lists read by software from the paper's tables and supplementary files (Rummagene). Names were converted to human gene symbols, whatever the organism studied; row order is not kept.

Genes (6): LRPAP1, SGSM3, AQP1, NDUFB6, CPO, DBP
Column: Datasheet1.pdf-0-Unnamed_1

Paper: PMC11865078
